Gene lists read by software from the paper's tables and supplementary files (Rummagene). Names were converted to human gene symbols, whatever the organism studied; row order is not kept.

Genes (20): ADH1B, AKR1C4, ALDOA, ARHGDIB, AZU1, CA1, CA2, EHHADH, ERP29, HLA-DQB1, HLA-DRB1, LDHA, LTF, MPO, PFN1, PGAM1, PSMA6, RPL7, RPLP0, STOM
Column: 12931_2015_Article_234.nxml--Gene
Caption: were analyzed by the Protein Discoverer platform and submitted to label-free quantitation analysis. Table **2**  Spectral counting and protein ratios for differentially expressed proteinsControlCA2HLA-DQBADH1BCA1PFN1HLA-DRB1ARHGDIBALDOARPL7EHHADHLTFPSMA6AKR1C4STOMRPLP0PGAM1ERP29MPOLDHAAZU1

Paper: PMC4487583
